Paper: PMC7674943
Source: Rummagene, which extracts columns of genes from supplementary tables. Genes are given as human symbols even where the study used another organism, and not in the table's order.

Column: fphys-11-592689.nxml--Regulators
Caption: We also identified several additional interesting master regulators that were altered in LPS-exposed placenta (**Table 3**)  Top master regulators altered by intrauterine inflammation in placentaTBK1MAVSSTIM1STAT3STAT1RNF216TRIM21
Genes (14): HIF1A, ETS1, PPARA, STAT1, OSM, NKX2-3, APP, PTGER4, SP1, FOXO4, TRIM24, FOXO1, ACKR2, ELK1

Column: fphys-11-592689.nxml--Master_regulators
Genes (7): TBK1, STAT1, TRIM21, RNF216, STIM1, MAVS, STAT3

Column: Table_1.XLSX-Suppl_Table_S3-Unnamed_1
Caption: Among them, 1149 transcripts were up-regulated and 722 transcripts were down-regulated (Figures 1C,D and **Supplementary Table S1**)  Click here for additional data file
Genes (47): AGT, PIK3R1, PTK2B, JAK3, MYC, RELA, CDKN1A, PIK3CD, NFKBIA, NFKB2, BCAR1, MAP2K1, JAK2, PLCD1, CASP9, PIK3R5, PPP2R2C, KRAS, CCL5, PPM1J, MAP3K8, CREB5, PAK4, PRKCH, CCND1, PAK6, IKBKE, FOS, CCL2, EIF2AK2, INPP5B, FLT1, RAC2, GNB4, NFKBIB, STAT3, CDKN1B, P2RY2, NFKBIE, PDGFRA, NFKB1, PTGS2, PDGFRB, TP53, STAT1, TNF, PLCD3

Column: Table_1.XLSX-Suppl_Table_S4-Unnamed_1
Caption: Among them, 1149 transcripts were up-regulated and 722 transcripts were down-regulated (Figures 1C,D and **Supplementary Table S1**)  Click here for additional data file
Genes (53): GSTO2, PLCD3, HMOX1, NFKBIA, IRAK3, TNIP1, MAP3K8, RELA, TXNRD1, TLR7, TNFRSF1A, PDGFRA, NFKBIE, IKBKE, CD40, FLT1, PLCD1, RELB, PIK3R1, PLA2G4D, EIF2AK2, IL36A, PIK3CD, TNFRSF1B, MYD88, PIK3R5, TLR3, PDGFRB, MALT1, NFKB2, MAP2K6, TBK1, TANK, IL1RN, NFKB1, TNFAIP3, FCER1G, IL18, TNFRSF11B, BMP4, TDP2, JAK2, PLA2G4E, TLR2, TNF, TLR1, PLA2G7, NFKBIB, CSF2RB, IL1B, IL36G, KRAS, IL1A

Column: Table_1.XLSX-Suppl_Table_S7-Unnamed_1
Caption: Among them, 1149 transcripts were up-regulated and 722 transcripts were down-regulated (Figures 1C,D and **Supplementary Table S1**)  Click here for additional data file
Genes (34): NFKB2, FOS, TNFRSF1A, BCL3, NFKBIE, PDGFRB, TNFRSF11B, PTGS2, IL18, NFKBIB, HELZ2, PDGFRA, MAP2K1, TNFRSF1B, NFKBIA, APOA2, IKBKE, PLCD1, JAK2, IL1B, MAP2K6, NFKB1, TNF, PLCD3, IL6, IL1RN, GNA11, IL1A, APOA1, LPL, NRIP1, RELA, TGFB1, KRAS

Column: Table_1.XLSX-Suppl_Table_S8-Unnamed_1
Caption: Among them, 1149 transcripts were up-regulated and 722 transcripts were down-regulated (Figures 1C,D and **Supplementary Table S1**)  Click here for additional data file
Genes (40): NFKB1, PLCD1, NFKBIE, PPM1J, CASP1, S1PR1, PLCD3, SOCS1, PKLR, TNFRSF1A, CNKSR1, S1PR3, TNFRSF1B, TNFRSF11B, NFKBIA, PPP2R2C, SH2B2, SOCS2, PRKCH, MAP2K1, PIK3CD, NFKB2, SMPD1, IKBKE, SLC27A2, CASP4, NFKBIB, PIK3R5, SOCS3, RND3, RHOB, PDGFRA, PIK3R1, CASP9, FOS, PDGFRB, KRAS, TNF, RELA, PTK2B

Column: Table_1.XLSX-Suppl_Table_S9-Unnamed_1
Caption: Among them, 1149 transcripts were up-regulated and 722 transcripts were down-regulated (Figures 1C,D and **Supplementary Table S1**)  Click here for additional data file
Genes (54): TIFA, PDGFRB, RPS6KA2, IRAK2, DUSP10, DUSP1, NFKB1, MAP2K1, BCAR1, PTGS2, IL36G, RELA, CREB5, TNF, EEF2K, PLA2G4E, PIK3CD, TNFRSF1B, FLT1, CASP9, RAC2, NFKBIB, DAXX, JAK3, IRAK3, NFKB2, PIK3R1, TP53, IL1B, CCND1, INPP5B, CDKN1B, STAT1, IL18, TNFRSF1A, IL36A, NFKBIA, IKBKE, NFKBIE, KRAS, PLA2G4D, IL1RN, PDGFRA, PPM1J, MKNK2, JAK2, TGFB1, PIK3R5, PPP2R2C, MAP2K6, MYC, MAP3K8, CDKN1A, IL1A

Column: Table_1.XLSX-Suppl_Table_S10-Supplemental_Table_S10_Top_altered_master_regulators_by_intrauterine_inflammation
Caption: Among them, 1149 transcripts were up-regulated and 722 transcripts were down-regulated (Figures 1C,D and **Supplementary Table S1**)  Click here for additional data file
Genes (40): TNFAIP8, TLR8, ZC3HAV1, MAVS, SARM1, AIM2, TRADD, PCBP2, RAB7B, RIGI, ANKRD17, TRIM38, TBK1, ARF6, TNIP1, RNF216, CLEC7A, TRAFD1, CACTIN, GPX4, TRAF3IP2, IFIH1, DHX58, USP18, LBP, USP25, IRF3, TLR10, TLR1, TLR3, SIGIRR, TRIM21, TLR6, TLR5, TLR9, DHX9, TLR7, IRAK1, NLRC5, UNC93B1
